Paper: PMC3618464
Gene lists read by software from the paper's tables and supplementary files (Rummagene). Names were converted to human gene symbols, whatever the organism studied; row order is not kept.

Column: v1.xml-Table_1-Gene
Genes (7): ITGA1 ITGAV ITGB3 GAPDH ITGA2 ITGA5 ITGB1
